Gene lists read by software from the paper's tables and supplementary files (Rummagene). Names were converted to human gene symbols, whatever the organism studied; row order is not kept.

Genes (10): F3, F8, F2, F9, ATP5PF, F7, F10, F5, F11, F12
Column: main.nxml-Table_1-Run

Paper: PMC10801309
